Paper: PMC12667486
Source: Rummagene, which extracts columns of genes from supplementary tables. Genes are given as human symbols even where the study used another organism, and not in the table's order.

Column: ADVS-12-e07799-s001.pdf-1-INPP4B
Genes (10): CTBP1, DVL3, IRS1, LEF1, LIMD1, MAP2K2, MLST8, MLX, TSC2, WWC1

Column: ADVS-12-e07799-s001.pdf-1-SFRP1
Genes (9): AKT3, CTBP1, DCHS1, DVL3, FHL1, IRS1, LIMD1, MLX, SFRP4

Column: ADVS-12-e07799-s001.pdf-2-Unnamed_0
Genes (13): AKT3, DCHS1, DTX3L, FHL1, LEF1, MLST8, MLX, MTOR, PPP2R1A, RASAL1, SFRP1, SFRP4, WWC1

Column: ADVS-12-e07799-s001.pdf-2-MLX
Genes (13): CTBP1, DTX3L, DVL3, INPP4B, LEF1, LIMD1, MAP2K2, MLST8, MTOR, PPP2R1A, RASAL1, TSC2, WWC1
